Source: Rummagene, which extracts columns of genes from supplementary tables. Genes are given as human symbols even where the study used another organism, and not in the table's order.

Genes (15): TRIM67, MTOR, RRH, IRX2, PAX6, GRM6, ZC3H11A, KCNQ5, PDGFRA, RASGRF1, GJD2, ZNF644, RSPO1, SAG, CDH6
Column: opth-14-853.nxml--Candidate_Genes
Caption: past decade has explained a portion of the genetic variants associated with refractive error. **Table 1**  Genes Analyzed in Experimental Myopia StudiesTNLTGIFUnidentifiedPAX6RRHSAGDGKD~189 genes~170 genesIRX2GJD2ACTC1CDH6FRAP1PDGFRATNLCTNND2ZC3H11APDGFRARSPO1ZNF644RASGRF1GRM6KCNQ5

Paper: PMC7092688
